Gene lists read by software from the paper's tables and supplementary files (Rummagene). Names were converted to human gene symbols, whatever the organism studied; row order is not kept.

Genes (10): HDAC4, POU5F1, PAX6, JARID2, CAD, MAPK4, USP47, EOMES, TNC, GSK3A
Column: supp_gkv024_nar-03005-x-2014-File010.pdf-7-Gene
Caption: SUPPLEMENTARY DATA

Genes (10): CASZ1, FOXO4, FBXO31, PTEN, DKK3, VASH1, SDC1, HTRA3, RAB37, IL21R
Column: supp_gkv024_nar-03005-x-2014-File010.pdf-8-Gene
Caption: SUPPLEMENTARY DATA

Genes (20): DISP3, MMEL1, KLHL21, CDK11B, ARHGEF16, CEP104, RPL22, CLSTN1, SLC35E2B, FAAP20, CASZ1, NPPA, MFN2, TNFRSF25, TMEM240, MTOR, NADK, VAMP3, MEGF6, ACOT7
Column: supp_gkv024_nar-03005-x-2014-File010.pdf-13-Unnamed_9
Caption: SUPPLEMENTARY DATA

Genes (18): RAP1GAP, EPHA2, TAS1R2, CELA3A, HTR6, ATP13A2, ACTL8, LRRC38, KAZN, KLHDC7A, ZBTB40, ARHGEF19, ARHGEF10L, NBL1, WNT4, SPATA21, EPHA8, NBPF1
Column: supp_gkv024_nar-03005-x-2014-File010.pdf-14-PRAMEF14_dup2
Caption: SUPPLEMENTARY DATA

Genes (27): FNDC5, SELENON, KDF1, WASF2, CSMD2, DLGAP3, IFI6, PTAFR, SLC2A1, SRSF10, CEP85, FOXJ3, SPOCD1, COL9A2, YARS1, HCRTR1, STX12, PTP4A2, KCNQ4, EPB41, AHDC1, AK2, SLC9A1, TMEM39B, NR0B2, TCEA3, STK40
Column: supp_gkv024_nar-03005-x-2014-File010.pdf-15-EPHA8
Caption: SUPPLEMENTARY DATA

Genes (27): TUT4, PTCH2, PTPRF, DAB1, EPS15, ERI3, LEPROT, DMBX1, HYI, PIK3R3, POMGNT1, TTC39A, KDM4A, TTC22, LRRC41, SZT2, DOCK7, CC2D1B, DPH2, FGGY, HOOK1, TESK2, L1TD1, STIL, ZSWIM5, NRDC, KANK4
Column: supp_gkv024_nar-03005-x-2014-File010.pdf-16-TMEM125
Caption: SUPPLEMENTARY DATA

Genes (26): LRRC8D, HFM1, GTF2B, OLFM3, SERBP1, CNN3, GLMN, DPYD, COL24A1, ZNHIT6, ZZZ3, COL11A1, ADGRL4, LRRIQ3, DYNLT5, DEPDC1, ERICH3, SGIP1, EEIG2, F3, AMY2A, LRRC40, SAMD13, ZNF644, RABGGTB, DIPK1A
Column: supp_gkv024_nar-03005-x-2014-File010.pdf-17-PDE4B
Caption: SUPPLEMENTARY DATA

Genes (21): PTGFRN, TSHB, FNDC7, H2BC21, BCAS2, SPAG17, TENT5C, ARNT, SYCP1, TRIM33, MINDY1, PDE4DIP, ECM1, GSTM2, TRIM45, GSTM3, CTSK, KCND3, GSTM5, ANKRD35, HJV
Column: supp_gkv024_nar-03005-x-2014-File010.pdf-18-FAM102B
Caption: SUPPLEMENTARY DATA

Genes (19): SLC27A3, FLG2, PKLR, KCNN3, TCHH, SHE, SPRR2E, SNX27, FLG, DENND4B, ADAM15, RPTN, SPRR4, HRNR, S100A2, PMVK, IL6R, S100A16, ASH1L
Column: supp_gkv024_nar-03005-x-2014-File010.pdf-19-POGZ
Caption: SUPPLEMENTARY DATA

Genes (26): SLAMF6, TAGLN2, KCNJ10, GON4L, INSRR, SLC25A44, GPATCH4, DDR2, SPATA46, ARHGAP30, ADAMTS4, OLFML2B, KHDC4, NAXE, YY1AP1, CASQ1, FCGR3B, UAP1, MRPL24, SPTA1, PMF1, NHLH1, PEAR1, SMG5, MPZ, FCGR2B
Column: supp_gkv024_nar-03005-x-2014-File010.pdf-20-ASH1L
Caption: SUPPLEMENTARY DATA

Genes (24): GPR161, F5, METTL18, LMX1A, SCYL3, ANGPTL1, ABL2, B3GALT2, BRINP3, CENPL, GPA33, FMO4, ASTN1, ANKRD45, FASLG, SELL, QSOX1, ZNF648, CCDC190, TNR, ADCY10, MYOC, ACBD6, MPZL1
Column: supp_gkv024_nar-03005-x-2014-File010.pdf-21-HSD17B7
Caption: SUPPLEMENTARY DATA

Genes (21): CFHR2, RASSF5, SRGAP2, MYOG, PM20D1, PLEKHA6, ARL8A, UBE2T, KIF14, LGR6, LRRN2, KIF21B, TMEM81, NFASC, CACNA1S, MYBPH, LGTN, TNNT2, OPTC, IKBKE, CNTN2
Column: supp_gkv024_nar-03005-x-2014-File010.pdf-22-CFHR4
Caption: SUPPLEMENTARY DATA

Genes (23): PARP1, ITPKB, SUSD4, KCNH1, PIGR, PSEN2, C1orf115, USH2A, FCMR, CR1L, EPRS1, CD46, PTPN14, KCNK2, TMEM63A, LPGAT1, IL10, TP53BP2, HLX, RAB3GAP2, GPATCH2, ESRRG, LBR
Column: supp_gkv024_nar-03005-x-2014-File010.pdf-23-MAPKAPK2
Caption: SUPPLEMENTARY DATA

Genes (17): SIPA1L2, HEATR1, GALNT2, ARF1, MTR, FAM89A, LYST, GNG4, TRIM11, PGBD5, COQ8A, GREM2, RYR2, CDC42BPA, ZNF678, ACTA1, NID1
Column: supp_gkv024_nar-03005-x-2014-File010.pdf-24-ADCK3
Caption: SUPPLEMENTARY DATA

Genes (14): MYT1L, OR2T33, TMEM18, EIPR1, RGS7, SMYD3, COX20, AKT3, SPMIP3, SCCPDH, OR2M3, OR2L13, PXDN, AHCTF1
Column: supp_gkv024_nar-03005-x-2014-File010.pdf-25-RGS7
Caption: SUPPLEMENTARY DATA

Genes (11): ITGB1BP1, CYS1, EIPR1, DDX1, SOX11, MBOAT2, IAH1, ROCK2, NTSR2, ALLC, RRM2
Column: supp_gkv024_nar-03005-x-2014-File010.pdf-26-TSSC1
Caption: SUPPLEMENTARY DATA

Genes (20): KLHL29, ATAD2B, SDC1, ITSN2, CIB4, OSR1, ASXL2, ADGRF3, EFR3B, PUM2, MAPRE3, ADCY3, TTC32, SLC35F6, SMC6, CIMIP2C, DPYSL5, OTOF, DNMT3A, APOB
Column: supp_gkv024_nar-03005-x-2014-File010.pdf-27-RAD51AP2
Caption: SUPPLEMENTARY DATA

Genes (27): PCARE, PRR30, HEATR5B, ALK, NLRC4, GALNT14, LRPPRC, SLC30A3, ZNF512, FOSL2, MEMO1, STRN, SLC3A1, SLC5A6, RASGRP3, FEZ2, EPAS1, THADA, MRPL33, KCNG3, DYNC2LI1, SOS1, COX7A2L, PIGF, CEBPZ, TSLIG3A, MCFD2
Column: supp_gkv024_nar-03005-x-2014-File010.pdf-28-AGBL5
Caption: SUPPLEMENTARY DATA

Genes (20): RTN4, FIGLA, XPO1, FBXO11, CCDC88A, PPP3R1, CLEC4F, C1D, GFPT1, CEP68, AAK1, LHCGR, FAM161A, WDPCP, MSH6, CYP26B1, STPG4, PSME4, PUS10, USP34
Column: supp_gkv024_nar-03005-x-2014-File010.pdf-29-C2orf61
Caption: SUPPLEMENTARY DATA

Genes (15): NAT8, BOLA3, TGOLN2, RTKN, RAB11FIP5, SH2D6, EXOC6B, CAPG, LBX2, FOXI3, M1AP, MAT2A, TCF7L1, MOGS, POLR1A
Column: supp_gkv024_nar-03005-x-2014-File010.pdf-30-CYP26B1
Caption: SUPPLEMENTARY DATA

Genes (19): ANKRD36B, NPAS2, LONRF2, STARD7, KANSL3, SNRNP200, GPAT2, AFF3, COA5, INPP4A, FAM178B, FAHD2A, FAHD2B, CRACDL, RPL31, MGAT4A, REV1, TSGA10, IL1R1
Column: supp_gkv024_nar-03005-x-2014-File010.pdf-31-LOC654342
Caption: SUPPLEMENTARY DATA

Genes (11): POTEE, C1QL2, TFCP2L1, TMEM185B, HS6ST1, CCDC74B, BIN1, LIMS2, POLR1B, GLI2, RGPD8
Column: supp_gkv024_nar-03005-x-2014-File010.pdf-33-RGPD8
Caption: SUPPLEMENTARY DATA

Genes (15): SLC4A10, FAP, SPOPL, ZRANB3, PRPF40A, NCKAP5, BAZ2B, ANKRD30BL, DPP4, MZT2A, NEB, PSMD14, LCT, DAPL1, LY75-CD302
Column: supp_gkv024_nar-03005-x-2014-File010.pdf-34-LOC440910
Caption: SUPPLEMENTARY DATA

Genes (20): TTC21B, OLA1, METTL5, HNRNPA3, FASTKD1, NFE2L2, SCN1A, PDK1, SCN9A, LRP2, IFT70A, KLHL41, GORASP2, ABCB11, CYBRD1, MAP3K20, B3GALT1, SCN3A, TLK1, SCN7A
Column: supp_gkv024_nar-03005-x-2014-File010.pdf-35-FAP
Caption: SUPPLEMENTARY DATA

Genes (20): ANKAR, NABP1, FAM171B, PPP1R1C, ITGA4, TTN, BOLL, DNAH7, CCDC141, PGAP1, CERKL, CALCRL, SATB2, TYW5, RFTN2, HYCC2, ITGAV, SF3B1, CAVIN2, FSIP2
Column: supp_gkv024_nar-03005-x-2014-File010.pdf-36-TTN
Caption: SUPPLEMENTARY DATA

Genes (24): CD28, ICOS, DOCK10, FN1, SPEG, ALS2, CYP20A1, MFF, CXCR1, GMPPA, SLC4A3, FARSB, CTLA4, ASIC4, TNS1, CYP27A1, PLEKHM3, VWC2L, CMKLR2, TUBA4A, CATSPERT, DYTN, AGFG1, MPP4
Column: supp_gkv024_nar-03005-x-2014-File010.pdf-37-TRAK2
Caption: SUPPLEMENTARY DATA

Genes (21): AGAP1, SH3BP4, DRC11, COL6A3, SNORC, TRIP12, ITM2C, NGEF, SLC16A14, ALPI, SCLY, GBX2, MLPH, SP110, SPHKAP, KCNJ13, DNER, ALPP, SP100, CHRND, SP140L
Column: supp_gkv024_nar-03005-x-2014-File010.pdf-38-C2orf83
Caption: SUPPLEMENTARY DATA

Genes (15): ANKMY1, KIF1A, PRR21, NDUFA10, OR6B3, MTERF4, HDLBP, MAB21L4, PASK, HDAC4, AQP12B, COPS9, D2HGDH, SNED1, GPC1
Column: supp_gkv024_nar-03005-x-2014-File010.pdf-39-PER2
Caption: SUPPLEMENTARY DATA

Genes (16): CNTN6, RAF1, SRGAP3, ATP2B2, SSUH2, NUP210, PDCD1, EDEM1, CAMK1, LHFPL4, PRRT3, TSEN2, IQSEC1, SLC6A1, VGLL4, SUMF1
Column: supp_gkv024_nar-03005-x-2014-File010.pdf-40-GAL3ST2
Caption: SUPPLEMENTARY DATA

Genes (19): ZNF385D, RBMS3, THRB, NEK10, EFHB, CMTM7, UBE2E2, EOMES, FAM194C, DPH3, XPC, GRIP2, NKIRAS1, ANKRD28, NUP210, NGLY1, SH3BP5, MRPS25, OSBPL10
Column: supp_gkv024_nar-03005-x-2014-File010.pdf-41-NUP210
Caption: SUPPLEMENTARY DATA

Genes (21): MAP4, XYLB, XIRP1, SLC25A38, SCN10A, SEC22C, SMARCC1, CSRNP1, ARPP21, LRRFIP2, ZNF660, DCLK3, SETD2, ACAA1, PTPN23, CLASP2, GORASP1, MYRIP, SCN5A, EXOG, KIAA1143
Column: supp_gkv024_nar-03005-x-2014-File010.pdf-42-CMTM7
Caption: SUPPLEMENTARY DATA

Genes (28): WNT5A, MST1, CDHR4, TKT, NT5DC2, CACNA2D2, STAB1, EOGT, FOXP1, AMIGO3, NEK4, MAGI1, PFKFB4, MANF, QRICH1, DNASE1L3, C3orf18, FLNB, POC1A, SHISA5, WDR82, SFMBT1, BAP1, TASOR, PLXNB1, LMOD3, C3orf62, CCDC51
Column: supp_gkv024_nar-03005-x-2014-File010.pdf-43-PLXNB1
Caption: SUPPLEMENTARY DATA

Genes (23): CSTA, ZNF717, GRAMD1C, RIOX2, ARL6, RETNLB, MYH15, SPICE1, OR5K2, PROS1, ABI3BP, MYLK, ATG3, SEMA5B, CFAP44, TOMM70, UPK1B, POLQ, ZBTB11, CIP2A, TMEM39A, POU1F1, CD47
Column: supp_gkv024_nar-03005-x-2014-File010.pdf-44-SHQ1
Caption: SUPPLEMENTARY DATA

Genes (24): MGLL, TMCC1, MUC13, TXNRD3, PLXND1, PIK3R4, AMOTL2, OSBPL11, RNF7, RAB6B, DNAJB8, COL6A6, MBD4, CDV3, MRPL3, CFAP92, TPRA1, STAG1, PLXNA1, GP9, ACAD11, MSL2, PPP2R3A, NPHP3
Column: supp_gkv024_nar-03005-x-2014-File010.pdf-45-ITGB5
Caption: SUPPLEMENTARY DATA

Genes (26): EHHADH, P2RY1, ZIC4, CLCN2, PLD1, C3orf70, MAGEF1, DNAJC19, KLHL6, SLC2A2, SLC33A1, PLSCR5, PCOLCE2, SLC9A9, SI, PLOD2, TPRG1, CPA3, ABCC5, MCF2L2, IGSF10, VEPH1, PEX5L, TNIK, RAP2B, CHST2
Column: supp_gkv024_nar-03005-x-2014-File010.pdf-46-GK5
Caption: SUPPLEMENTARY DATA

Genes (16): ADD1, PCYT1A, SLC75A1, MUC20, GAK, UVSSA, FGFR3, RNF4, SPON2, RNF212, MUC4, CEP19, PDE6B, TNIP2, FAM53A, ZFYVE28
Column: supp_gkv024_nar-03005-x-2014-File010.pdf-47-LRRC15
Caption: SUPPLEMENTARY DATA

Genes (18): LYAR, EVC2, AFAP1, SH3TC1, SLC2A9, HGFAC, JAKMIP1, ABLIM2, NOP14, CRMP1, MSANTD1, LDB2, BOD1L1, MRFAP1, HTRA3, FAM184B, ACOX3, OTOP1
Column: supp_gkv024_nar-03005-x-2014-File010.pdf-48-MFSD10
Caption: SUPPLEMENTARY DATA

Genes (25): PDS5A, SRP72, FRYL, TMEM165, ANXA3, ARL9, AMTN, GC, UGT2B17, BTC, LCORL, FRAS1, LNX1, SCD5, CENPC, CORIN, MUC7, ADGRL3, ATP8A1, COQ2, ABRAXAS1, APBB2, AFP, SLC10A6, TECRL
Column: supp_gkv024_nar-03005-x-2014-File010.pdf-49-LCORL
Caption: SUPPLEMENTARY DATA

Genes (27): TRMT10A, BBS7, HSD17B11, CLGN, MANBA, UCP1, PPP3CA, ARLN, SH3D19, ANAPC10, GYPA, PCDH10, CENPE, SLC9B1, NR3C2, ABCG2, ADH1C, GYPB, HHIP, PPA2, ELF2, DNAJB14, SPRY1, GRID2, DMP1, ETNPPL, LRBA
Column: supp_gkv024_nar-03005-x-2014-File010.pdf-50-HSD17B11
Caption: SUPPLEMENTARY DATA

Genes (20): HPF1, CENPU, DCHS2, SORBS2, GALNT7, CFAP97, TRIM2, FAM149A, GK3, FBXW7, TLR2, ENPP6, TRIM61, CYP4V2, PDGFC, STOX2, DDX60, TRIML2, MSMO1, NAF1
Column: supp_gkv024_nar-03005-x-2014-File010.pdf-51-PRSS48
Caption: SUPPLEMENTARY DATA

Genes (15): LPCAT1, SLC6A3, PDCD6, TERT, CEP72, BRD9, ZDHHC11, TPPP, NKD2, MED10, SLC9A3, SLC12A7, ADAMTS16, SLC6A19, LRRC14B
Column: supp_gkv024_nar-03005-x-2014-File010.pdf-52-TUBB4Q
Caption: SUPPLEMENTARY DATA

Genes (27): NUP155, CCDC152, NSUN2, PDE4D, CAPSL, LIFR, SPEF2, CTNND2, GHR, GOLPH3, RANBP3L, CPLANE1, IL7R, ANKH, RICTOR, FGF10, CFAP90, TAS2R1, OTULINL, ISL1, EMB, ZFR, CDH6, PDZD2, PLPP1, AGXT2, UGT3A2
Column: supp_gkv024_nar-03005-x-2014-File010.pdf-53-LOC255167
Caption: SUPPLEMENTARY DATA

Genes (19): MRPS27, NAIP, SLC30A5, RGS7BP, DIMT1, MAST4, ADAMTS6, MCCC2, KIF2A, MAP1B, FOXD1, ZNF366, SREK1, HTR1A, CCNB1, FCHO2, CARTPT, LRRC70, CD180
Column: supp_gkv024_nar-03005-x-2014-File010.pdf-54-FLJ37543
Caption: SUPPLEMENTARY DATA

Genes (22): MCC, WDR41, EPB41L4A, GLRX, COX7C, ARRDC3, SLCO4C1, PJA2, KIAA0825, DTWD2, MACIR, TNFAIP8, NUDT12, TRIM36, STARD4, ELL2, GIN1, SERINC5, CMYA5, LHFPL2, REEP5, TMEM232
Column: supp_gkv024_nar-03005-x-2014-File010.pdf-55-F2RL2
Caption: SUPPLEMENTARY DATA

Genes (25): EIF4EBP3, SAR1B, ALDH7A1, KDM3B, RAPGEF6, ANKHD1, SPMIP10, LRRTM2, ISOC1, SPOCK1, VDAC1, AFF4, SNX2, C5orf15, CATSPER3, NRG2, TXNDC15, SLC23A1, PPIC, SIL1, CTXN3, FSTL4, ZNF608, SHROOM1, CEP120
Column: supp_gkv024_nar-03005-x-2014-File010.pdf-56-PRR16
Caption: SUPPLEMENTARY DATA

Genes (21): PCDHA7, PDE6A, MYOZ3, GRIA1, AFAP1L1, PCDHGB3, ARAP3, PCDHGB5, PCDHA10, PLAC8L1, PCDHB14, PRELID2, PCDHGA9, POU4F3, SH3TC2, CD74, DIAPH1, FAM114A2, HMHB1, PCDHA2, CSF1R
Column: supp_gkv024_nar-03005-x-2014-File010.pdf-57-EIF4EBP3
Caption: SUPPLEMENTARY DATA

Genes (21): GPRIN1, STK10, CLINT1, F12, ATP10B, FBLL1, GABRP, SLIT3, UIMC1, PANK3, KCNMB1, MSX2, HAVCR2, KIAA1191, TENM2, NIPAL4, RAB24, ADAM19, EBF1, WWC1, CCNG1
Column: supp_gkv024_nar-03005-x-2014-File010.pdf-58-HAND1
Caption: SUPPLEMENTARY DATA

Genes (17): FAM153A, NRN1, SCGB3A1, GFPT2, ADAMTS2, N4BP3, BPHL, RUFY1, MAML1, F13A1, COL23A1, RPP40, HNRNPH1, SLC22A23, FLT4, MRNIP, IRF4
Column: supp_gkv024_nar-03005-x-2014-File010.pdf-59-PRR7
Caption: SUPPLEMENTARY DATA

Genes (21): SLC35B3, BAG6, DTNBP1, LY6G5C, MDC1, KIF13A, SCGN, KIAA0319, SLC17A3, TBC1D7, POU5F1, GNL1, HSPA1L, ZBTB12, ELOVL2, OR2B2, MYLIP, PHACTR1, MUC21, GTF2H4, OR14J1
Column: supp_gkv024_nar-03005-x-2014-File010.pdf-60-SLC35B3
Caption: SUPPLEMENTARY DATA

Genes (27): MTCH1, PRPH2, CUTA, TNFRSF21, GUCA1B, CLIC5, TULP1, DLK2, TRERF1, TREM1, GRM4, HMGCLL1, MEA1, CUL7, SUPT3H, UQCC2, CPNE5, ENPP5, MOCS1, MRPS18A, BNIP5, TSBP1, BAG2, SLC22A7, SPDEF, DST, COL11A2
Column: supp_gkv024_nar-03005-x-2014-File010.pdf-61-C6orf10
Caption: SUPPLEMENTARY DATA

Genes (26): HIVEP2, BCLAF1, PLAGL1, TRDN, COL12A1, CEP162, AHI1, CEP85L, EPHA7, ARHGAP18, EYS, MCM9, BCKDHB, OOEP, SLC22A16, FAM162B, LMBRD1, UTRN, MDN1, SHPRH, NHSL1, MTFR2, MRAP2, ADGRB3, ROS1, TAAR8
Column: supp_gkv024_nar-03005-x-2014-File010.pdf-62-GUSBP4
Caption: SUPPLEMENTARY DATA

Genes (16): SYNJ2, SFT2D1, SLC22A2, AKAP12, SYNE1, LPA, RAET1G, PSMB1, LATS1, MAP3K4, UNC93A, DYNLT1, FAM20C, THBS2, ZC3H12D, ULBP3
Column: supp_gkv024_nar-03005-x-2014-File010.pdf-63-LOC729176
Caption: SUPPLEMENTARY DATA

Genes (16): FOXK1, MICALL2, CHST12, CARD11, TNRC18, PRKAR1B, ELFN1, GNA12, MAD1L1, BRAT1, AP5Z1, SUN1, RBAK, TTYH3, ADAP1, GET4
Column: supp_gkv024_nar-03005-x-2014-File010.pdf-64-LOC100288524
Caption: SUPPLEMENTARY DATA

Genes (22): NUDCD3, ETV1, AOAH, DAGLB, FASTKD4, AQP1, RNF216, NACAD, CAMK2B, CDK13, VWDE, POLM, EEPD1, MPLKIP, STK31, ELMO1, MATCAP2, ANKMY2, ACTB, NT5C3A, INTS15, SCRN1
Column: supp_gkv024_nar-03005-x-2014-File010.pdf-65-TNRC18
Caption: SUPPLEMENTARY DATA

Genes (9): STX1A, GALNT17, GRB10, TNS3, VOPP1, ELN, VSTM2A, CDC14C, LANCL2
Column: supp_gkv024_nar-03005-x-2014-File010.pdf-66-SEPT7P2
Caption: SUPPLEMENTARY DATA

Genes (20): PON1, CDK14, ABCB4, CLDN12, HGF, PCLO, SEMA3C, LIMK1, STEAP2, SRRM3, GTF2IRD2, SAMD9, EIF4H, SLC25A13, MAGI2, SAMD9L, NCF1, CYP51A1, CCL24, SGCE
Column: supp_gkv024_nar-03005-x-2014-File010.pdf-67-LIMK1
Caption: SUPPLEMENTARY DATA

Genes (21): CDHR3, ATXN7L1, TAF6, PRKAR2B, CTTNBP2, RASA4, FBXL13, SRPK2, DNAJC2, EPHB4, SERPINE1, SMURF1, MCM7, CUX1, COG5, TFR2, SPDYE6, SH2B2, MYL10, TRIM56, LAMB1
Column: supp_gkv024_nar-03005-x-2014-File010.pdf-68-SMURF1
Caption: SUPPLEMENTARY DATA

Genes (26): GPR37, OR2A12, FAM131B, DENND2A, SLC13A4, EPHA1, KIAA1549, FLNC, SLC35B4, PLXNA4, PTN, TSPAN33, PRSS2, KDM7A, AGK, KLRG2, NOBOX, PRSS37, ZNF783, SVOPL, PODXL, TRIM24, PARP12, AGBL3, RBM28, LRGUK
Column: supp_gkv024_nar-03005-x-2014-File010.pdf-69-CTTNBP2
Caption: SUPPLEMENTARY DATA

Genes (11): PTPRN2, PRKAG2, DPP6, ZNF862, WDR86, KMT2C, FASTK, ATG9B, KCNH2, CRYGN, GBX1
Column: supp_gkv024_nar-03005-x-2014-File010.pdf-70-ZNF467
Caption: SUPPLEMENTARY DATA

Genes (14): NEIL2, DLGAP2, CLDN23, FBXO25, GATA4, CSMD1, TDRP, PRAG1, CLN8, MCPH1, ERICH1, RP1L1, FAM86B2, PPP1R3B
Column: supp_gkv024_nar-03005-x-2014-File010.pdf-71-Unnamed_0
Caption: SUPPLEMENTARY DATA

Genes (27): PBK, ZNF395, CCAR2, NRG1, INTS9, LOXL2, NUDT18, BRF2, CSGALNACT1, TTI2, SCARA5, DLC1, BIN3, ADGRA2, REEP4, NAT2, TRIM35, TNFRSF10D, GOT1L1, RAB11FIP1, LGI3, TNFRSF10A, ZNF703, HR, MTUS1, PEBP4, KCNU1
Column: supp_gkv024_nar-03005-x-2014-File010.pdf-72-FAM86B2
Caption: SUPPLEMENTARY DATA

Genes (26): PEX2, HEY1, IDO2, CNGB3, ST18, FNTA, ATP6V1H, TTPA, UBE2V2, DDHD2, CEBPD, ZNF704, SLC20A2, UBXN2B, ANK1, LYN, SBSPON, TMEM68, PDE7A, POLB, PXDNL, PRKDC, YTHDF3, CHRNA6, TRPA1, MCMDC2
Column: supp_gkv024_nar-03005-x-2014-File010.pdf-73-ASH2L
Caption: SUPPLEMENTARY DATA

Genes (20): ANKRD46, NIPAL2, RNF19A, RPL30, ZHX1, STK3, SLC26A7, EBAG9, LRATD2, LAPTM4B, RAD21, LRRC69, VPS13B, MED30, RAD54B, RGS22, ASAP1, CCNE2, MTSS1, COX6C
Column: supp_gkv024_nar-03005-x-2014-File010.pdf-74-LRRC69
Caption: SUPPLEMENTARY DATA

Genes (9): SLC45A4, ST3GAL1, COL22A1, AGO2, ZFAT, KCNQ3, KCNK9, NDRG1, TRAPPC9
Column: supp_gkv024_nar-03005-x-2014-File010.pdf-75-ASAP1
Caption: SUPPLEMENTARY DATA

Genes (11): TSNARE1, ARC, MAPK15, ADGRB1, ZFP41, MAFA, SLURP1, MROH6, ZNF696, LY6K, EEF1D
Column: supp_gkv024_nar-03005-x-2014-File010.pdf-76-NCRNA00051
Caption: SUPPLEMENTARY DATA

Genes (23): SLC39A4, ZNF251, PTPRD, MLLT3, BNC2, SH3GL2, SCRT1, RECQL4, HAUS6, KANK1, NRBP2, SMARCA2, ARHGAP39, PARP10, DGAT1, IFNA10, SHARPIN, CPSF1, PUM3, TYRP1, VPS28, PLEC, GLDC
Column: supp_gkv024_nar-03005-x-2014-File010.pdf-77-FAM83H
Caption: SUPPLEMENTARY DATA

Genes (16): SHB, TOPORS, TLN1, ZBTB5, IFNA16, PAX5, CNTFR, IGFBPL1, SLC25A51, ANKRD18A, KIF24, ZNF658, CD72, GBA2, IFNA1, UBE2R2
Column: supp_gkv024_nar-03005-x-2014-File010.pdf-78-IFNA10
Caption: SUPPLEMENTARY DATA

Genes (11): TJP2, TRPM6, FOXD4L3, UBQLN1, KIF27, ZFAND5, RASEF, GNA14, ALDH1A1, FOXD4L5, SPATA31D1
Column: supp_gkv024_nar-03005-x-2014-File010.pdf-79-LOC100133920_dup1
Caption: SUPPLEMENTARY DATA

Genes (21): CCDC180, TUT7, TGFBR1, TRIM14, ZNF782, ANKS6, ZNF462, CTSL, FKTN, GABBR2, IARS1, FANCC, PTCH1, NINJ1, FSD1L, OR13C9, CDC14B, AGTPBP1, SEC61B, EPB41L4B, FBP2
Column: supp_gkv024_nar-03005-x-2014-File010.pdf-80-KIF27
Caption: SUPPLEMENTARY DATA

Genes (20): AMBP, DENND1A, LPAR1, GOLGA1, SVEP1, MVB12B, FKBP15, TNC, RPL35, ECPAS, HSPA5, AKNA, NR5A1, ZBTB43, ZFP37, PPP6C, LMX1B, TRAF1, ASTN2, TTLL11
Column: supp_gkv024_nar-03005-x-2014-File010.pdf-81-EPB41L4B
Caption: SUPPLEMENTARY DATA

Genes (23): ANGPTL2, C9orf50, RALGPS1, GARNL3, FIBCD1, AK1, SPOUT1, DOLPP1, QRFP, FNBP1, SLC2A8, PIP5KL1, PHYHD1, GOLGA2, MIGA2, SH2D3C, ENDOG, FAM78A, ASS1, SH3GLB2, ST6GALNAC6, NCS1, NIBAN2
Column: supp_gkv024_nar-03005-x-2014-File010.pdf-82-ZBTB34
Caption: SUPPLEMENTARY DATA

Genes (15): VAV2, FAM163B, UCK1, TTF1, SETX, AK8, TSC1, NACC2, CAMSAP1, SARDH, REXO4, COL5A1, MED27, RAPGEF1, DBH
Column: supp_gkv024_nar-03005-x-2014-File010.pdf-83-FAM78A
Caption: SUPPLEMENTARY DATA

Genes (21): ANAPC2, LARP4B, DIP2C, NOTCH1, ENTPD8, INPP5E, EXD3, IDI2, LHX3, SEC16A, ENTPD2, PNPLA7, NSMF, FBXW5, EGFL7, TPRN, ADARB2, LRRC26, SNAPC4, EDF1, PFKP
Column: supp_gkv024_nar-03005-x-2014-File010.pdf-84-LHX3
Caption: SUPPLEMENTARY DATA

Genes (20): DCLRE1C, CACNB2, PRKCQ, PFKFB3, ANKRD26, ARHGAP21, AKR1C8, FRMD4A, PITRM1, GDI2, IL2RA, ST8SIA6, NEBL, MYO3A, CUBN, USP6NL, SFMBT2, NSUN6, KIAA1217, PFKP
Column: supp_gkv024_nar-03005-x-2014-File010.pdf-85-PFKP
Caption: SUPPLEMENTARY DATA

Genes (17): ZNF248, MKX, ANTXRL, CSGALNACT2, ZNF25, ITGB1, ANKRD30A, WASHC2C, AGAP4, RASGEF1A, SVIL, PARD3, ZNF33B, FXYD4, NRP1, SYT15, PTCHD3
Column: supp_gkv024_nar-03005-x-2014-File010.pdf-86-LOC387646
Caption: SUPPLEMENTARY DATA

Genes (10): ZNF488, OGDHL, RBP3, SGMS1, ASAH2, ARHGAP22, PARG, PCDH15, FRMPD2, LRRC18
Column: supp_gkv024_nar-03005-x-2014-File010.pdf-87-CTSLL2
Caption: SUPPLEMENTARY DATA

Genes (25): PSAP, AGAP5, CTNNA3, CAMK2G, KIFBP, PHYHIPL, MYOZ1, AP3M1, OIT3, LRMDA, SYNPO2L, EGR2, KCNMA1, DNAJC12, ANK3, DDX21, MACROH2A2, DUSP29, DNAJB12, CCAR1, SPOCK2, AIFM2, ASCC1, C10orf105, CCDC6
Column: supp_gkv024_nar-03005-x-2014-File010.pdf-88-PCDH15
Caption: SUPPLEMENTARY DATA

Genes (16): LRIT2, MAT1A, CYP26C1, NUTM2A, TSPAN14, CPEB3, PPIF, BMPR1A, GRID1, GLUD1, FAM25A, CH25H, KLLN, SH2D4B, HTR7, DLG5
Column: supp_gkv024_nar-03005-x-2014-File010.pdf-89-KCNMA1
Caption: SUPPLEMENTARY DATA

Genes (22): SHTN1, PDZD7, CRTAC1, ACTR1A, SLIT1, NOLC1, ITPRIP, NT5C2, CALHM3, CALHM2, KCNIP2, CFAP43, SLF2, AFAP1L2, ATP5MK, SORCS1, LDB1, R3HCC1L, SH3PXD2A, DNMBP, MYOF, COL17A1
Column: supp_gkv024_nar-03005-x-2014-File010.pdf-90-CYP26A1
Caption: SUPPLEMENTARY DATA

Genes (14): FAM53B, DMBT1, HMX2, PDZD8, PLPP4, RGS10, INPP5F, GPR26, CHST15, HMX3, CPXM2, C10orf120, CTBP2, BAG3
Column: supp_gkv024_nar-03005-x-2014-File010.pdf-91-KIAA1598
Caption: SUPPLEMENTARY DATA

Paper: PMC4330385 (part 1 of 2)
